Paper: PMC12280206
Gene lists read by software from the paper's tables and supplementary files (Rummagene). Names were converted to human gene symbols, whatever the organism studied; row order is not kept.

Column: 41467_2025_62073_MOESM3_ESM.xlsx-conserved_score-Unnamed_4; 41467_2025_62073_MOESM9_ESM.xlsx-Fig_1-1b
Genes (15): ALDH1L2 CTH DDIT3 DENND4A DNAJB9 FADS3 HERPUD1 MANF PPP1R15A SDF2L1 SEC24D SEL1L SESN2 SLC7A11 TRIB3

Column: 41467_2025_62073_MOESM4_ESM.xlsx-Data_S2-Supplementary_Data_2_Differentially_expressed_genes_in_HEK293T_cells_upon_UFD1s_deficiency
Genes (196): A2M ACKR3 ACOT9 ACTBL2 ADAM20 ADAMTS12 AEBP1 ALPK2 ALPK3 ANKRD1 APRT AR ARC ARSG ASRGL1 ASTN1 ATG101 ATG2A ATG4C ATP4B ATP8B4 BAG6 BAZ1A BNC1 C6orf132 CA2 CAPN6 CASP2 CCDC43 CCDC85A CCKBR CCN1 CDC42 CDHR1 CDHR3 CFLAR CHEK2 CLDN1 CLEC11A COL19A1 COL8A2 CPEB3 CSDC2 CSMD2 CUBN CYBA CYFIP2 CYRIA DKK1 DMD DMRTA1 DOCK10 DPP4 DPP7 DUSP26 EARS2 EBF2 ECI2 EGR1 EN2 EPHA10 EPHA6 EPHA7 ERCC1 EXD3 FAM90A1 FGFR2 FHL1 FMNL1 FOXA3 FOXE1 FOXE3 FOXF1 FOXM1 FOXQ1 FRK GABRA3 GABRQ GADL1 GALNS GALNT13 GALNTL6 GATA2 GBP2 GBX2 GOLGA6L9 GOLM1 GORAB GPR3 HAND1 HCN4 HERPUD1 IL7R IRF8 ISG20 ISYNA1 ITGA8 KCNA4 KHDRBS3 KLHL5 KRCC1 KRT17 LAS1L LGR5 LIPG LRRC8B LRRTM3 LSAMP LYRM9 MARVELD3 MIB2 MMP2 MTMR14 MYRIP NAP1L2 NEXMIF NFAT5 NOD2 NPPB NRROS OLR1 OR2H2 PAK3 PCOLCE PDE4A PDK4 PFKFB2 PHLDB2 PKD1L1 PLIN5 POF1B PPARG PREX2 PSMD10 PTGER3 RAB39A RAB3A RASGEF1C RASL10B RBBP7 RBP4 REG1A RELB RELT RGS10 RNF41 RORA RORB RPL13 RRAGB RREB1 RSRC2 S100A13 SAT1 SCARA5 SDHAF4 SFI1 SLC15A1 SLC35F3 SLC37A3 SMAD6 SMURF1 SNAI3 SOCS2 SPATA33 SPHK1 STC1 SYT16 THAP7 TLL1 TMEM47 TMEM74 TNFRSF9 TOX TRANK1 TRPC6 UBE2H UBQLN1 UBTF VIPR1 VLDLR VWA7 WASHC2C WDR72 ZC3H18 ZFP92 ZMYM3 ZNF107 ZNF117 ZNF398 ZNF429 ZNF491 ZNF492 ZNF605 ZNF660 ZNF786

Column: 41467_2025_62073_MOESM4_ESM.xlsx-Data_S2-Unnamed_6
Genes (239): ABCC8 ABCD4 ADAM21 ADAMTS12 ADAMTS15 ADGRL1 AHNAK ALPK3 ANKLE1 ANKRD1 ANKRD11 AR ASNS ASTN1 ATG101 ATG2A ATG4C ATP4B ATP6V1H ATP8B4 B3GNT3 BNC1 BOK BSPRY C1orf52 CA2 CABP7 CALCOCO2 CAPN6 CASP2 CBX5 CCDC87 CCKBR CDA CDH12 CDHR1 CDHR3 CDO1 CFAP418 COL3A1 COL9A3 CPEB1 CSMD2 CUL4B CYBA DDIT4L DEF8 DENND10 DKK1 DNAH5 DNAJC17 DNMT3A DOCK10 DPP7 DPYSL2 DSN1 EBF2 EDAR EGR1 EN2 EPHA6 EPHA7 EXD3 FAM163A FBXL16 FCRLB FGF23 FHL1 FMNL1 FOS FOXF1 FOXQ1 FRK FUZ FZD10 GABPA GABRA3 GABRQ GABRR2 GALNS GALNT13 GATA2 GBX2 GFOD1 GLDN GLUD2 GMEB1 GNG7 GPR146 GRHL1 GTF2H1 HES2 HES5 HEY1 HIPK2 HMGA1 HOXA10 HOXA2 HSPA2 IGSF10 IKBKB IL17D IL1R1 ILK INPP5J IQCK IRF8 ISYNA1 KAZN KCNA3 KCNA4 KCTD4 KHDRBS3 KIF1A KRT8 LGI2 LGR5 LPAR1 LRAT LRP1B LRRTM4 LURAP1 LYPD6 MARVELD3 MOSPD1 MSRB2 MTCL3 MYLIP MYLK3 MYRIP MYT1 NAP1L2 NDEL1 NELL2 NEURL1B NEXMIF NOD2 NOP2 NOTUM NPPB NPR1 NXF1 PAEP PCBP4 PCDH10 PCDHB13 PCOLCE PDE11A PDK4 PDLIM2 PGM5 PIR PLPP4 PLXDC2 PLXNA4 POF1B POU3F2 PPARG PREX2 PRR3 PRUNE2 PTGER3 PWWP2B RAB39A RAB6D RARG RBBP6 RBMXL1 RBP4 RGS7BP RHOF RIC1 ROBO2 RORA RORB RPAP3 RTL9 SAT1 SC5D SCARA5 SDSL SEC24B SEMA6B SGCE SH2B1 SH2D3A SHC2 SHISA2 SLC15A1 SLC22A3 SLC25A48 SLC30A3 SLC35F3 SLC41A3 SLC7A8 SOCS2 SOX21 SOX8 SPATA33 SPIRE2 STAG3 STC1 TAF1 TBC1D2B TCAF1 TCAF2 TIGD4 TLL1 TMEM47 TMEM74 TMEM8B TPM1 TRANK1 TRIM3 TRIM58 TRPC6 TSPAN2 TSPAN9 TTC19 TUBA4A TYMP UBQLN1 UGT8 UPK1B USH1C WRAP53 XRCC4 ZFP36 ZFP92 ZMYM2 ZNF117 ZNF429 ZNF493 ZNF562 ZNF580 ZNF599 ZNF605 ZNF665 ZNF783

Column: 41467_2025_62073_MOESM5_ESM.xlsx-UFD1s_UFD1f_unigue-Supplementary_Data_3_UFD1s_and_UFD1f_co-IP_MS
Genes (372): ABCA7 ABI3BP ACP7 ADA ADCY6 ADCY9 ADGRL2 ADGRV1 AFF2 AGAP2 AGPAT4 AHNAK AHSG ALDH18A1 AMDHD1 AMPD2 ANK2 ANKRD20A1 ANKRD26 ANKRD7 ANXA13 AP3B2 AP3M2 APC ARG1 ARHGEF2 ARHGEF3 ARHGEF4 ARSI ATAD1 ATP10A ATP5F1B ATP6V1B2 ATP8B4 AZGP1 BASP1 BBOF1 BCL2 BCORL1 BOD1L1 BRIP1 BTG4 CAMK4 CCAR1 CCDC102B CCDC14 CCDC8 CCDC85A CCDC87 CCDC88A CCP110 CCS CDSN CDYL CENPH CEP164 CEP290 CEP55 CFAP99 CGN CHD6 CHD8 CIBAR1 CLIP1 CLSTN1 COG3 COL15A1 COL18A1 COL6A6 COMP CORO1C COX6C CR2 CRCT1 CSAD CWC27 CYP2J2 CYTIP DCUN1D2 DHCR24 DIS3L2 DNAH14 DNAH2 DNAH6 DNAH7 DNAJC27 DNMT1 DRC2 DTYMK DZANK1 EBF2 ECHDC1 EEF2 EIF4A2 EIF4ENIF1 EML6 ENO1 ENTREP1 EPB41L1 EVI5L EXOSC10 FBXL22 FCF1 FHIP1A FKTN FLG FMN2 FREM1 FRMPD1 FSIP2 GARIN3 GGTA1 GLRX2 GNAS GRHL2 GRIN3B GRK1 GRM4 H2AC6 H2BC14 H3-4 HBA1 HDAC5 HECTD4 HECW2 HERC1 HERC5 HJURP HLA-DPB1 HLA-DRB3 HMGB3 HMGCL HMGN2 HNRNPA1 HNRNPD HNRNPH1 HNRNPK HNRNPR HPCAL1 HSP90AA1 HSPA8 IGF2BP2 IGHMBP2 IQCK IRX4 KALRN KCNJ8 KCTD11 KDELR1 KIF16B KIF18B KIF23 KLF6 KLHDC7B KLKB1 LAMB1 LCE3D LDHB LIMA1 LRIF1 LRRC66 LRRC71 LRRD1 LRRFIP1 LRTM2 LSM10 LY6S LY75 LYN MAN1A1 MAP3K15 MARCHF7 MBD5 MBNL1 MCTP1 MESP2 MIF MNDA MRO MRPS9 MS4A14 MT-ATP6 MT2A MTCH1 MTOR MUC16 MYH3 MYH7B MYL6 MYSM1 NADSYN1 NAT10 NECAB3 NFKBIE NLRP3 NLRP9 NMRAL1 NR5A1 NSRP1 NSUN4 NT5C NUCB2 NUP210L OAS2 OBSL1 OCRL OR2G6 OR2W1 OR5B17 ORC1 ORC6 OSBPL9 OVCH2 P2RY12 P4HA2 PABPC1 PALD1 PAN3 PCDH18 PCNT PDIA3 PEX1 PHF8 PHLPP1 PI4KB PIBF1 PLA2G6 PLCB2 PLXNB3 POU3F1 PPL PPP2R5C PRAMEF22 PRDM5 PRKAR2B PRPF6 PRR9 PSMA7 PSMD1 PSTPIP2 PTCD3 PTF1A PTPN23 RAB2A RAB38 RAB3GAP2 RAB3IP RAB5A RABL3 RAF1 RAPGEF1 RASGRF1 RBMY1A1 RDH5 REPIN1 REV3L RHOBTB3 RIOK2 RNF115 RNF128 RPL35A RPL38 RPLP2 RPS19 RPS29 RPS4Y1 RSL1D1 RYR3 SAMD9 SBK3 SCAF11 SCAMP1 SCARB2 SCGB1C1 SDCCAG8 SECISBP2 SEMA4B SERPINA3 SERPINB4 SFTPB SHANK2 SHB SHC3 SHH SHOC1 SKAP2 SLC25A11 SLC25A4 SLC2A2 SMG1 SMG8 SMNDC1 SMPD4 SNAP25 SPATA7 SPEF2 SPMIP8 SRMS SSB STIM1 STRC SUMO2 SUPT5H SUPT6H SVOP SYNE1 SYNE3 TAF15 TASP1 TBC1D32 TCEA2 TCF20 TEAD4 TESPA1 TEX30 TFAP2D TIGD2 TIMM22 TIMM29 TLE3 TLE4 TMEM237 TMPRSS4 TMSB4X TOP2B TPI1 TPRG1 TRAF2 TRIM6 TRIML1 TRIP11 TRIP12 TRO TRPS1 TRPV5 TSC22D2 TSSK4 TTC28 TTN TUBA1A UBE4B UNC13C UNC79 UNC80 USP10 USP17L19 USP33 USP6 UTP6 UVRAG VAT1 VAV2 VDAC2 VDAC3 VEPH1 VPS13B VPS13C VPS26B VRK1 WDR17 XPA XRCC5 YWHAZ ZC3H7A ZFTA ZMYM3 ZNF283 ZNF567 ZNF688 ZNF784 ZYX ZZEF1

Column: 41467_2025_62073_MOESM5_ESM.xlsx-UFD1s_UFD1f_unigue-Unnamed_1
Genes (520): ABCB1 ABITRAM ABLIM1 ABRA ACCS ACSM6 ACTB ACTC1 ADGRB3 ADGRL2 ADNP AFDN ALDOA ALK ALPK1 ANK3 ANKRD20A1 ANKRD36 ANKZF1 ANXA2 APOB ARHGAP17 ARHGEF2 ARHGEF4 ARL13B ARMC2 ARPP21 ATP5F1A ATP5PD ATP6V1A ATP8B4 ATRNL1 AZGP1 B3GALT6 BACH2 BAZ1B BBOF1 BIRC6 BLTP2 BRAF BRD8 BRIP1 BRPF3 BSG BTF3L4 CADPS CADPS2 CALML5 CAPN10 CARMIL1 CARMIL2 CASP14 CAST CATSPERT CBX3 CC2D2A CCAR1 CCDC154 CCDC187 CCDC7 CCDC9 CCL25 CCN6 CCT5 CCT7 CDK5RAP2 CDY2B CELSR1 CEP350 CEP95 CFAP157 CFL1 CGN CHI3L1 CIMIP4 CLCF1 CLIP1 CMYA5 COL19A1 COL1A1 COL23A1 CPNE9 CRACR2A CRCT1 CRYAA CSAD CSF2RB CTDSPL2 CUL3 CXCL10 CXXC5 CYP19A1 CYP2J2 DCBLD1 DCD DCUN1D2 DDX21 DDX5 DENND2B DENND5B DENND6B DHPS DHX9 DIPK2A DNAAF2 DNAH2 DNAH6 DNAH8 DOCK1 DOCK8 DRAP1 DSG1 DSP DST DUSP28 DYNC1H1 EED EEF1B2 EEF1G EIF3B EIF3F EIF3H EIF5AL1 ENO1 ENTPD3 ERAL1 ERCC5 ERICH3 EXOSC10 FABP5 FAM13B FAM149A FAM162A FAM186A FAM3C FASTKD3 FAT1 FCGBP FEN1 FGF5 FGFR3 FIS1 FLCN FLG FLG2 FLVCR1 FMNL2 FOXL1 FOXQ1 FRMD7 FRMPD3 FSIP2 FSTL1 FUBP1 FXR1 FYTTD1 GALNT9 GAPDH GEMIN2 GGNBP2 GID8 GLS GOLGA4 GP1BA GPR4 GPRIN1 GRIA4 GRN GTF2IRD1 GUCY2D H1-4 H2AC14 H2AX H2BC14 H3-3A H4C8 HMCN1 HMGCL HMGN1 HMGN2 HNMT HNRNPA1 HNRNPC HNRNPD HNRNPF HNRNPK HNRNPM HNRNPU HSP90AA1 HSP90B1 HSPA1A HSPA1L HSPA5 HSPA8 HSPA9 HTT HUWE1 IARS1 IFRD2 IGSF9B IKBKG IMMT INAVA INTS4 IRX5 ITSN2 JPH1 KATNAL2 KCNA5 KCNB1 KCNH2 KCTD12 KHSRP KIAA1217 KIF17 KIF18B KIF21A KIF2A LAMA3 LAMC1 LCN1 LDB2 LDHA LDHB LEFTY2 LILRA6 LIPT2 LOC122513141 LRCH3 LRRC45 LRTM3 LYST LYZ LYZL6 MACF1 MAL MARCHF1 MARCHF7 MBD2 MBD5 MCM6 MFF MFSD1 MGA MGLL MID1 MON2 MORC3 MORF4L1 MPHOSPH9 MRPL14 MRPL15 MRPL30 MT1X MYCN MYH16 MYH9 MYO15A NASP NAT10 NAV2 NCOR1 NDUFA6 NDUFAF5 NEB NECAP2 NELFA NES NETO2 NFKBIE NKAP NLRP1 NLRP3 NOLC1 NONO NOTCH1 NPLOC4 NPM1 NR3C2 NSDHL NSUN5 NUCLEOLIN OR13H1 OR1R1 OR4E2 OR5B3 OR9A2 ORC6 OXNAD1 PA2G4 PARD3 PARP1 PCBP2 PCDH15 PCNX2 PDE10A PDIA3 PECR PEPD PEX1 PFAS PGAM5 PGK1 PGLYRP3 PHB1 PHB2 PHF20 PHF21B PHRF1 PIGA PIGN PKD1L1 PKM PKP1 PLCB3 PLCXD1 PLEC PLEKHD1 PNPLA7 POC1B-GALNT4 PON1 POU4F3 PPIB PPIF PPP1R12B PPP1R9B PRAC2 PRDM14 PRDX1 PRKAG1 PRPF38B PSAP PSD4 PSIP1 PSMC1 PTAR1 PTBP1 PTCHD3 PTH PTPRU PXDN QARS1 R3HDM1 RAB1A RAB34 RAB35 RALB RALGAPA2 RALGPS1 RALY RAN RANBP2 RANBP9 RASA4 RASGRP3 RASIP1 RASSF9 RBM33 RCN1 RECQL4 RELA REXO4 RGS12 RIC8B RIMS1 RIOK2 RNF20 RNF213 RNF215 RNF41 RNH1 ROCK2 RPL10 RPL11 RPL13 RPL18 RPL27A RPL34 RPL38 RPLP0 RPLP2 RPS14 RPS15A RPS16 RPS18 RPS19 RPS20 RPS21 RPS25 RPS28 RPS3 RPS4X RPS5 RPSA RSBN1L RTN4 RUNX3 RXFP1 RYR3 S100A7 SACK1G SCARB2 SCLT1 SCNM1 SEPTIN11 SEPTIN2 SEPTIN6 SEPTIN7 SEPTIN8 SEPTIN9 SERBP1 SERPINA3 SF3B2 SFPQ SFTPB SGCZ SH3D19 SH3RF1 SHKBP1 SHOC2 SHROOM3 SIPA1L1 SLC25A3 SLC25A5 SLC2A2 SLC6A15 SLCO2B1 SMARCD1 SMC3 SMC4 SMG8 SMNDC1 SNAPC3 SNRPE SNU13 SOD1 SORCS3 SPATA7 SPG11 SPG7 SPIC SPTBN2 SRRM2 SRRM5 STAG3 STRN3 SUCLA2 SUPT16H SV2A SYNE3 TAGLN3 TANC2 TATDN1 TBC1D1 TCF3 TCF7 TCF7L2 TDRKH TENT4A TEX15 THOC5 THSD4 TJP3 TLR4 TMED4 TMEM117 TMEM200B TMEM271 TMEM8B TPI1 TRIM21 TRIM28 TSPAN9 TTBK1 TTC14 TTN TUBA1B TUBB TUBB3 TUBB4B TUBGCP6 TXN TYK2 TYW3 U2AF2 UBA1 UBA2 UBB UBTF UFD1 USP13 USP33 USP9X UTY VAX1 VCL VCP VDAC2 VDAC3 VIM WBP11 WDR24 WDR35 WDR45 WHR1 WNT4 XPO1 XRCC5 XRCC6 YWHAE ZC3H13 ZFTA ZFYVE16 ZIC1 ZMAT2 ZNF169 ZNF608 ZNF831 ZP3 ZSWIM8

Column: 41467_2025_62073_MOESM5_ESM.xlsx-UFD1s_UFD1f_unigue-Unnamed_4; 41467_2025_62073_MOESM5_ESM.xlsx-UFD1s_UFD1f_unigue-Unnamed_5
Genes (53): ADGRL2 ANKRD20A1 ARHGEF2 ARHGEF4 ATP8B4 AZGP1 BBOF1 BRIP1 CCAR1 CGN CLIP1 CRCT1 CSAD CYP2J2 DCUN1D2 DNAH2 DNAH6 EXOSC10 FLG FSIP2 H2BC14 HMGCL HMGN2 HNRNPA1 HNRNPD KIF18B MARCHF7 MBD5 NAT10 NFKBIE NLRP3 ORC6 PDIA3 PEX1 RIOK2 RPL38 RPLP2 RPS19 RYR3 SCARB2 SERPINA3 SFTPB SLC2A2 SMG8 SMNDC1 SPATA7 SYNE3 TTN USP33 VDAC2 VDAC3 XRCC5 ZFTA

Column: 41467_2025_62073_MOESM5_ESM.xlsx-UFD1s_UFD1f_unigue-Unnamed_8
Genes (9): HECTD4 HECW2 HERC1 HERC5 MARCHF7 RNF115 RNF128 TRIML1 TRIP12

Column: 41467_2025_62073_MOESM5_ESM.xlsx-UFD1s_UFD1f_unigue-Unnamed_9
Genes (8): MARCHF1 MARCHF7 MID1 RNF20 RNF213 RNF41 SH3RF1 TRIM21

Column: 41467_2025_62073_MOESM6_ESM.xlsx-Ubiquitin-modified_proteome-Supplementary_Data_4_The_differentially_expressed_proteins_from_ubiquitin-modified_proteome_profiles
Genes (265): AAAS AARS1 AATF ACADVL ACTBL2 ACTR10 ACTR2 ADSS2 ALAS1 ALDH9A1 ALG8 ALMS1 AMOT ANAPC5 ANAPC7 ANXA2 ARC ARCN1 ARL16 ATF4 ATF7IP ATR BCAP31 BLMH BRAT1 CAPN1 CAPN15 CAPN2 CARM1 CCDC138 CCDC14 CCDC3 CCND1 CCNH CCT7 CDC16 CDC20 CDC25C CDC6 CDK1 CDK17 CDK2 CDK20 CDT1 CEP295 CKS2 CLCC1 CLIC4 CNOT2 COPB1 COPB2 COPS7A COPZ1 CUEDC2 CYCS CYP51A1 DCAF7 DCTN5 DDX5 DEF8 DENR DHX34 DNAJA2 DNMT3B DPH7 DPP9 DPYSL5 DRG2 DTL DTX3L DYNC2H1 EEF1G EIF2S3 EIF3C EIF3F EIF3H EIF4G1 EMC4 ENO1 EPN1 ERGIC3 EXT2 FADS2 FAM216A FANCA FASN FHIP2A FLNA FZD8 G2E3 GAPDH GCN1 GJB2 GLUL GMPPA GNB4 GNL3L GTF2I H4C11 HAUS6 HAUS7 HDAC2 HNRNPA3 HPRT1 HSDL1 HSPA1A HSPA4 HSPD1 ID1 IFITM1 IMMT IMP3 INTS13 INTS2 INTS8 IPMK JMJD4 KLHL26 KMT5A KPNA1 KPNA6 LAS1L LGR5 LMF2 LPCAT3 LRIG3 LRRC42 LY6K MAEA MAGED1 MCM7 MCMBP MDH2 MDN1 MED16 MED27 MED6 MGMT MIB2 MKRN1 MORC4 MRE11 MRPL38 MTMR1 MTR MYH9 NANS NCOA4 NCOR1 NDC1 NDUFA8 NEIL3 NEU1 NKRF NME1-NME2 NONO NPLOC4 NR0B1 NSDHL NUP214 NUP88 NYNRIN OAT OCIAD2 P4HA2 PA2G4 PAF1 PCM1 PDXDC1 PFN1 PHGDH PHKA1 PHRF1 PKMYT1 PLEKHJ1 POLD1 POLM POLR1A POLR2A PPP1CC PPP2R1B PPP3CB PPP4C PPP4R2 PRKDC PSMA1 PSMA3 PTS PYGL QRICH1 QTRT1 RAD18 RADX RAE1 RAN RANBP2 RBBP7 RBM4B RGPD8 RHOT2 RNF167 RNF40 RNF8 RPA1 RPL11 RPL13 RPL18 RPLP0 RPS4X RPS8 RPSA RRM1 RUVBL2 SAE1 SAMD11 SCAMP4 SCD SETD6 SETX SF3B1 SIGMAR1 SLC37A4 SLC3A2 SLCO4A1 SPART SPTLC1 SRM STK25 STRAP STX5 SUCLG1 TBC1D15 TBC1D8 TCP1 THOC6 TM2D3 TM7SF2 TMCO1 TMEM109 TMEM59 TOMM20 TRABD TRAF2 TRIM32 TRIM5 TRO TSPAN3 TTC38 TTLL12 TUBGCP2 TUSC3 UBE2N UBE2S UBE4B UBR4 UCHL1 VPS26C WASHC4 WDR41 WLS XRCC5 XRCC6 ZFYVE16 ZMYM3 ZNHIT6

Column: 41467_2025_62073_MOESM9_ESM.xlsx-Supplementary_Fig_1-Unnamed_24
Genes (6): ACTB AQR DDX3X NCBP2 TIA1 U2AF2
